Paper: PMC8166411
Gene lists read by software from the paper's tables and supplementary files (Rummagene). Names were converted to human gene symbols, whatever the organism studied; row order is not kept.

Column: fgene-12-632359.nxml--Gene_symbol
Caption: expressed circRNAs were screened out. The basic information for 9 circRNAs was showed in **Table 2**  Basic characteristics of nine circRNAsBLNKARHGEF10LKEAP1SLC35E2BFAM120BP4HBSFMBT2FADS2DOCK1
Genes (9): ARHGEF10L BLNK DOCK1 FADS2 FAM120B KEAP1 P4HB SFMBT2 SLC35E2B
